Paper: PMC13521220
Source: Rummagene, which extracts columns of genes from supplementary tables. Genes are given as human symbols even where the study used another organism, and not in the table's order.

Column: v1.xml-Table_1-Gene; v1.xml-Table_3-DMG
Genes (8): CAMK2A, CALM1, PIK3CA, WNT7B, RYR2, AKT1, FZD2, DVL3

Column: v1.xml-Table_2-Gene
Genes (9): PIK3CA, AKT1, ACTB, FZD2, CAMK2A, CALM1, WNT7B, DVL3, RYR2

Column: v1.xml-Table_3-TF_name
Genes (19): WT1, MSGN1, ISL1, NR5A2, NKX2-2, EBF2, NR5A1, PGR, TCF7L2, BCL11B, ZSCAN21, SP1, MZF1, ZBTB2, ZIC2, JUN, SOX11, ZFP42, YY1
